Paper: PMC3633110
Source: Rummagene, which extracts columns of genes from supplementary tables. Genes are given as human symbols even where the study used another organism, and not in the table's order.

Column: NIHMS448123-supplement-4.xls-comparison_mouse_human-Unnamed_5
Genes (25): CENPC GRM4 CUL2 CREM IL17B CDKAL1 ADAMTS17 NEGR1 KLF7 ANKRD50 HNF4G KCNAB3 USP38 OXSM STX11 MEF2C RPS6KA4 TNRC6A CREB1 GYPC SYNCRIP ZBTB18 CSNK1A1 PCDH1 STYXL2

Column: NIHMS448123-supplement-4.xls-comparison_mouse_human-Unnamed_6
Genes (25): CENPC CREB1 NEGR1 CDKAL1 STX11 ZBTB18 HNF4G PCDH1 RPS6KA4 USP38 KCNAB3 TNRC6A MEF2C GRM4 KLF7 CREM ANKRD50 OXSM SYNCRIP IL17B CUL2 GYPC CSNK1A1 BAHCC1 ADAMTS17

Column: NIHMS448123-supplement-4.xls-human-Unnamed_5; NIHMS448123-supplement-4.xls-human-Unnamed_10
Genes (173): TSHZ3 DICER1 PLEKHO1 BARHL2 RPS6KA4 COL28A1 CHMP2B ZNF536 ZFP36L2 KCNV1 FOXA1 TNRC6A GPALPP1 RBBP6 MEF2C ATP6AP2 SPARC COL5A2 KCNAB3 SDCBP GADD45G PPP1R3C ANP32E VGLL3 MIDN ARHGEF9 JAG1 GYPC CCDC9B CDYL2 RD3 ALX3 SIX1 CENPC WAC MFGE8 PPARGC1A DHX35 PREP ABHD2 COPZ1 IL12B BIN1 TRPM1 MAFB AIPL1 HNRNPD FBRSL1 UTRN COP1 FBXO47 SH3YL1 BCOR MCTP2 CXXC5 EPHB1 P2RY1 ARL14EP SLC44A1 SMOX DNAJC10 CREB1 PPIL1 CHFR KLHL25 ZSWIM6 SYNCRIP GPD2 STX11 GRIA2 SOX4 IP6K2 RASSF7 GATA5 GRM4 PIK3CG NTMT1 TMEM100 XIRP1 HKDC1 NUDT19 PCSK6 OXSM BRD3 KCNJ12 CSNK1A1 IRS2 PITX2 MORC2 ZBTB18 VSX2 SUPV3L1 C8A PCDH8 PCDH1 PAG1 HAS1 ENOX2 GMEB2 PIEZO2 TDRD3 USP38 B3GALT1 C1D SPRY1 FGF13 PARM1 PRKAR2A PKD2L1 TRIQK PGAP6 NEURL1B CUL2 ATOX1 GINS3 HCFC2 LMO4 PSD2 ATF7IP ANKH XIRP2 ABCA1 TNKS2 KLF7 ANKRD60 HNF4G TNR SLC38A4 ENPEP LAPTM4A LFNG WSCD1 VPS13C ADAMTS17 PRKCH MYO9A TBL1XR1 DACT1 PCBD1 C7orf25 SLC38A2 SERINC2 MID1IP1 RBPJ STK32A TBC1D19 NEGR1 ANO1 ANKRD50 STYXL2 CDKAL1 SLC35B4 IL17B CYGB PKDCC CREM TGFBR1 FAABTP RORA ASB9 SIX6 LRGUK TRAPPC11 CTTNBP2NL MAN1C1 MIPOL1 WDR75 EHMT1 CXCL8 ARRDC4 STMN3 DHX15 SLITRK6

Column: NIHMS448123-supplement-4.xls-human-Unnamed_11
Genes (174): BIN1 SDCBP TBL1XR1 RORA FOXA1 SIX6 SLC38A4 CREM ATF7IP C7orf25 WAC TSHZ3 PPIL1 TRPM1 CXCL8 CCDC9B ZFP36L2 PCDH8 GPD2 AIPL1 IRS2 DICER1 LFNG SLITRK6 CYGB MIDN XIRP2 LRGUK ENPEP KLF7 ASB9 PAG1 ADAMTS17 CSNK1A1 SYNCRIP VSX2 SMOX ABHD2 CTTNBP2NL CENPC MID1IP1 PPARGC1A DACT1 KCNV1 STMN3 PREP RBPJ SPRY1 P2RY1 USP38 RASSF7 ARHGEF9 MFGE8 PSD2 NTMT1 PIEZO2 MAN1C1 ANP32E MYO9A C1D PRKAR2A TNRC6A IL17B ARL14EP JAG1 ALX3 ATP6AP2 SIX1 SH3YL1 ZNF536 SLC38A2 HNF4G PCDH1 COP1 MIPOL1 ANO1 XIRP1 STX11 CDKAL1 AGBL1 SUPV3L1 GRIA2 IL12B STK32A OXSM LMO4 VPS13C WSCD1 PARM1 SLC35B4 TNKS2 ATOX1 TBC1D19 GRM4 DHX15 PCSK6 DNAJC10 SPARC COPZ1 HNRNPD FBXO47 EPHB1 GATA5 EHMT1 PCBD1 CREB1 CXXC5 MAFB PPP1R3C KLHL25 TGFBR1 NEURL1B ANKRD50 GADD45G SOX4 ABCA1 ENOX2 RPS6KA4 B3GALT1 PLEKHO1 LAPTM4A ZBTB18 HAS1 FGF13 DHX35 PRKCH TRAPPC11 GMEB2 FAABTP GPALPP1 BRD3 ANKRD60 ARRDC4 FBRSL1 C8A KCNJ12 CHFR TRIQK PITX2 MEF2C VGLL3 SERINC2 RD3 COL28A1 KCNAB3 IP6K2 GINS3 ANKH CHMP2B MORC2 CUL2 GYPC RBBP6 NEGR1 PGAP6 PKD2L1 SLC44A1 NUDT19 COL5A2 BCOR HKDC1 PIK3CG HCFC2 WDR75 UTRN CDYL2 ZSWIM6 BAHCC1 TNR BARHL2 TDRD3 MCTP2 PKDCC TMEM100
